Paper: PMC5133480
Gene lists read by software from the paper's tables and supplementary files (Rummagene). Names were converted to human gene symbols, whatever the organism studied; row order is not kept.

Column: 12919_2016_Article_45.nxml--Gene
Caption: with SBP (which contains the 5 significant variants identified under the copula model) and **3**  Raw and adjusted p values of the top genes identified by SKAT and SKAT-O and the minimum of the adjusted p values for variants in the gene under the copula model, obtained from testing H 0 : β 1 = 0 for GEp valueUBA52IGFLR1ACP5CNN2ANKRD27
Genes (5): ACP5, ANKRD27, CNN2, IGFLR1, UBA52
